Paper: PMC11130263
Source: Rummagene, which extracts columns of genes from supplementary tables. Genes are given as human symbols even where the study used another organism, and not in the table's order.

Column: 41598_2024_62557_MOESM1_ESM.pdf-1-IL-15
Genes (16): CCL2 CCL7 CCL8 CXCL11 CXCL9 FGF2 IL10 IL18 IL2 IL22 IL31 IL5 IL6 IL9 LIF TNFSF10

Column: 41598_2024_62557_MOESM1_ESM.pdf-4-CD40L
Genes (18): CCL7 CXCL11 CXCL5 CXCL9 FGF2 IL10 IL17A IL18 IL2 IL22 IL3 IL31 IL5 IL6 IL9 LIF TNF TSLP
